Paper: PMC9424627
Gene lists read by software from the paper's tables and supplementary files (Rummagene). Names were converted to human gene symbols, whatever the organism studied; row order is not kept.

Column: main.nxml--Marker
Caption: Prepare a 2× mix in CSM including all the pre-titrated, pre-conjugated extracellular antibodies in **Table 2**  Dilution of extracellular antibodiesCD45RACD45ROCD11cCD27CD19CD28CD127HLA-DRCD163CD8CD4CD39CD69CD14CD25PD1CD73NKp46PDL1TIM3CD3CD80ICOSCD15CD103CD303CD137CD86TCRgdLAG3CD16Total volume of AbsCSM volume
Genes (21): CD14, CD163, CD19, CD27, CD274, CD28, CD4, CD69, CD80, CD86, CD8A, CLEC4C, ENTPD1, FUT4, HAVCR2, ICOS, IL7R, ITGAE, LAG3, NT5E, TNFRSF9
